Source: Rummagene, which extracts columns of genes from supplementary tables. Genes are given as human symbols even where the study used another organism, and not in the table's order.

Genes (6): CADM1, IL24, RECK, ST13, ST14, ST18
Column: 41598_2024_Article_73740.nxml-Table_2-Solar_Terms_2

Paper: PMC11443152
